Paper: PMC5404829
Source: Rummagene, which extracts columns of genes from supplementary tables. Genes are given as human symbols even where the study used another organism, and not in the table's order.

Column: v1.xml-Table_1-Unnamed_0
Genes (15): ACE2, ASCL2, ATP10B, CYP1A1, GSTA2, GSTM5, LDLRAD1, MAL2, PLCB2, PPP1R1B, SEC14L3, SEMA5A, SERPING1, SLC5A1, SPINK1
